Paper: PMC5581431 (part 1 of 3)
Gene lists read by software from the paper's tables and supplementary files (Rummagene). Names were converted to human gene symbols, whatever the organism studied; row order is not kept.

Column: 12974_2017_946_MOESM8_ESM.xls-Citrulline_proteome-Unnamed_1
Caption: Cit sites, including those residues that are non-dementia specific is listed in Additional file **8**  List of all identified citrulline sites in the soluble brain proteome of AD + CVD. (XLS 194 kb)
Genes (426): A2M, ABHD12, ABI2, ABLIM1, ABLIM2, ACAA1, ACLY, ACO2, ACTA2, ACTB, ADAM9, ADD1, ADD2, ADD3, AGAP1, AHNAK, AK1, AKAP12, ALB, ALDOC, AMER2, AMPD2, AMPH, ANK2, ANXA6, ANXA7, AP1B1, AP2A2, AP2B1, AP2M1, AP3B2, AP3D1, APLP1, AQP1, ARMC1, ATL1, ATP1A1, ATP1A2, ATP1A3, ATP2A2, ATP2B4, ATP5F1A, ATP5F1B, ATP5PO, ATP6V1C1, ATP6V1D, ATP6V1E1, ATP6V1H, BAIAP2, BCAP31, BCAR1, BIN1, BSN, C1orf198, CACNB1, CACNB4, CALD1, CAND1, CAP1, CARMIL2, CBR1, CCDC43, CCNY, CCT4, CCT5, CCT6A, CDC42EP4, CDIPT, CFL1, CHCHD3, CHGB, CHMP5, CISD2, CKAP5, CKB, CKMT1A, CLASP1, CLASP2, CLTC, CMBL, CNP, COX4I1, COX6B1, CRIP2, CRYAB, CS, CTBP1, CTNNA2, CTNNB1, CTNND1, CTNND2, CTTN, CYC1, CYRIB, DAAM1, DCLK1, DCLK2, DCTN1, DCTN2, DDRGK1, DDX17, DDX3X, DDX5, DHX15, DIP2C, DLG2, DMTN, DMXL2, DNAJB2, DNAJC6, DNM1, DNM1L, DPYSL2, DPYSL3, DPYSL5, DTNA, DYNC1LI1, DYNC1LI2, EDF1, EEF1A1, EEF1A2, EEF1D, EFHD2, EHD3, EIF3A, EIF3C, EIF3CL, EIF4B, EIF4G1, EIF4G2, EIF4G3, EIF4H, EIF5, EMD, ENO1, EPB41L1, EPB41L2, EPB41L3, EPN1, EPRS1, EPS15L1, ERMN, EXOC5, EZR, FAM107B, FAM131B, FAM169A, FAM171A2, FAM241B, FARSA, FGA, FHL1, FN3KRP, FXYD1, G3BP2, GAP43, GAPDH, GDAP1, GFAP, GIT1, GJA1, GLIPR2, GLUD1, GPHN, GPI, GPM6A, GPM6B, GPRC5B, GRIA1, GSK3A, GSK3B, H1-0, H1-4, H2AC20, H2AC21, H2AC25, H2AX, H2AZ2, H2BC12, H2BC15, H2BC26, H2BC3, H2BC9, H3-3B, H4C1, HADHB, HBA1, HEPACAM, HINT1, HK1, HNRNPA2B1, HNRNPA3, HNRNPC, HNRNPK, HNRNPM, HP1BP3, HSD17B4, HSP90AA1, HSP90AB1, HSPA1A, HSPD1, ICAM5, IDH2, IDH3A, IDH3B, IMMT, INA, INPP4A, ISCU, IST1, ITSN1, JPT1, KCMF1, KGD4, KIAA1191, KLC4, KPNA3, KRT10, LASP1, LDHA, LEMD2, LETM1, LMNA, LMNB2, LRRC47, LUZP1, LYRM4, MACF1, MACROH2A1, MAG, MAP1A, MAP1B, MAP1LC3A, MAP2, MAP2K4, MAP4, MAP4K4, MAP6, MAP6D1, MAPT, MARCKS, MATR3, MBP, MFF, MINK1, MLC1, MOG, MTCH1, MTMR2, MTSS2, MTX2, MYCBP2, MYEF2, MYO18A, MYO1D, NADK2, NAPG, NBEA, NCAN, NCKAP1, NDRG1, NDRG4, NDUFA7, NDUFB11, NDUFB4, NDUFC2, NEBL, NEFH, NEFL, NEFM, NIPSNAP2, NMT1, NNT, NRCAM, NSF, NSFL1C, NUMA1, NUMBL, OCIAD1, OGDHL, OPA1, P2RX7, PAK1, PALM, PARP1, PCNP, PCSK1N, PDE1C, PDIA6, PDXP, PEBP1, PFKM, PGAM2, PGK1, PHB1, PHB2, PIP4K2A, PKM, PLEC, PLLP, PLXNB1, POTEE, PPIA, PPM1H, PPP1R12A, PPP1R1B, PPP3CA, PRAF2, PRKAR2A, PRNP, PSD3, PSMC1, PSMD4, PSMF1, PYGB, RAB14, RAB21, RAB27B, RAB2A, RAB33B, RAB3C, RBMX, REPS2, RFTN2, ROCK2, RPL26, RPN1, RTN3, RYR2, SCCPDH, SCG2, SCN8A, SDHA, SEPTIN3, SEPTIN4, SEPTIN5, SEPTIN7, SEPTIN8, SEPTIN9, SERBP1, SF3A3, SF3B1, SFPQ, SH3GL1, SHISA7, SLC12A2, SLC16A1, SLC16A2, SLC1A2, SLC1A3, SLC24A2, SLC25A11, SLC25A3, SLC25A4, SLC25A46, SLC2A1, SLC44A1, SLC4A4, SLC7A5, SLTM, SNAP91, SNCB, SORBS2, SPECC1, SPTAN1, SPTBN1, SPTBN2, SRSF5, SRSF9, STMN1, STOM, STRN, STX1B, STX7, STXBP1, STXBP5, SV2A, SV2B, SVIP, SYN1, SYN2, SYNJ1, SYNPO, SYT7, TAGLN2, TAGLN3, TBCB, TCEAL3, TCEAL5, TJP1, TJP2, TMEM163, TMPO, TOMM70, TPPP, TPPP3, TRA2B, TRIQK, TTC9C, TUBA1B, TUBA4A, TUBA8, TUBB, TUBB2A, TUBB2B, TUBB3, TUBB4A, TUBB4B, TUBB6, UNC13A, UQCRC2, UQCRFS1, VAMP2, VAPA, VAPB, VGF, VIM, VPS50, WASF1, WDR7, WIPF3, WNK1, XRCC6, ZC2HC1A, ZDHHC5, ZFYVE21

Column: 12974_2017_946_MOESM6_ESM.xls-Homocitrulline_proteome-Unnamed_1
Caption: in the particulate brain proteomes of AD + CVD is included in Additional file **6**  List of homocitrulline sites identified in the particulate brain proteomes of AD + CVD. (XLS 68 kb)
Genes (130): A2M, ACTB, ACTC1, ACTG1, ACTN4, AFG3L2, AHNAK, AHNAK2, AKAP12, ALB, ALDOC, AMPH, ANK2, ATL1, ATP1A2, ATP1A3, ATP2B4, ATP5F1B, ATP5F1C, ATP5PD, ATP5PO, ATP6V0A1, ATP6V0D1, BASP1, BSN, CAMK2A, CAMK2B, CANX, CDC42, CDK5, CEND1, CHCHD3, CKB, CLTC, CNP, CNRIP1, CRMP1, CRYAB, DBT, DCLK1, DLAT, DNM2, DNM3, DPYSL2, DPYSL4, DYNC1H1, EEF1A1, EIF4A2, ENO1, EPRS1, FKBP3, GATD3, GDI1, GFAP, GLS, GLUD1, GNAO1, GNB1, GNB2, GNG2, GNG3, GNG7, GOT2, GPI, H4C1, HBB, HK1, HNRNPA2B1, HNRNPA3, HPRT1, HSP90AA1, HSPD1, LDHA, LDHB, MAOB, MAP1B, MAP2, MAP2K1, MAP4, MBP, MDH1, MDH2, MYH10, MYO18A, NDUFS1, NEFL, NEFM, NNT, NPEPPS, PALM, PCDHGA8, PCMT1, PFKP, PGAM1, PGK1, PGRMC1, PKM, PRKCB, PRPSAP2, PTGES3, PYGB, RAB27B, RAD23B, RPL14, SEPTIN7, SIRPA, SLC25A22, SLC25A4, SNAP25, SPTAN1, SPTBN1, STX1A, STX1B, STXBP1, SYT1, THY1, TMSB10, TUBA1A, TUBA1B, TUBB2A, TUBB4A, UBA1, UQCRC2, VARS1, VCAN, VDAC1, VSNL1, WASF3, YWHAQ, YWHAZ

Column: 12974_2017_946_MOESM7_ESM.xls-Unique_citrulline_AD_CVD-Unnamed_1
Caption: in the soluble fraction of AD + CVD brains is shown in Additional file **7**  Complete list of dementia-specific citrulline sites identified in the soluble brain proteome of AD + CVD. (XLS 82 kb)
Genes (60): ACTB, ADD1, AK1, AP3B2, ARMC1, ATP5F1A, ATP5PO, CHCHD3, CNP, CTTN, DNAJB2, EEF1A1, EIF4B, EIF4H, GAP43, GFAP, GLUD1, GPM6A, H2AC21, H2AC25, H2AZ2, H4C1, HBA1, HK1, HNRNPA2B1, HSP90AA1, INA, LASP1, LMNA, LMNB2, LRRC47, MAP2, MATR3, MBP, NDUFA7, NEFL, NNT, P2RX7, PARP1, PGK1, PLEC, PPIA, PSMC1, RBMX, RTN3, SEPTIN8, SLC1A3, SLC25A3, SLC4A4, STMN1, STOM, STXBP1, SYN1, SYT7, TAGLN3, TUBA1B, TUBA4A, TUBB2A, TUBB4A, WDR7

Column: 12974_2017_946_MOESM5_ESM.xls-CTRL_2_BA21_Soluble-Unnamed_1
Caption: UC-ERLIC in the particulate proteomes of age-matched controls and AD + CVD (Additional file **5**)  List of proteins identified in the soluble and particulate brain fractions. (XLS 6489 kb)
Genes (1326): A1BG, A2M, AAK1, AARS1, ABAT, ABHD10, ABI2, ACAA1, ACAA2, ACAD9, ACADS, ACADVL, ACAN, ACAT1, ACAT2, ACLY, ACO2, ACOT2, ACOT7, ACSL6, ACTA1, ACTA2, ACTB, ACTBL2, ACTC1, ACTG1, ACTG2, ACTN1, ACTN2, ACTN3, ACTN4, ACTR1A, ACTR1B, ACTR2, ACTR3, ACTR3B, ACTR3C, ADAM10, ADAM22, ADAP1, ADD1, ADD2, ADD3, ADH5, ADIRF, ADPRS, ADSS2, AFG3L2, AGK, AGL, AGRN, AGT, AHCY, AHCYL1, AHCYL2, AHNAK, AHNAK2, AIFM1, AIP, AK1, AK2, AK3, AKAP12, AKR1A1, AKR1B1, AKR7A2, ALAD, ALB, ALCAM, ALDH1A1, ALDH1B1, ALDH1L1, ALDH1L2, ALDH2, ALDH3A2, ALDH4A1, ALDH5A1, ALDH6A1, ALDH7A1, ALDH9A1, ALDOA, ALDOC, AMER2, AMPH, ANK2, ANK3, ANLN, ANP32A, ANP32B, ANXA1, ANXA11, ANXA2, ANXA4, ANXA5, ANXA6, ANXA7, AP1B1, AP2A1, AP2A2, AP2B1, AP2M1, AP3B2, AP3M2, APEH, APEX1, APLP1, APMAP, APOA1, APOA4, APOB, APOD, APOE, APOH, APP, APPL1, AQP4, ARF1, ARF3, ARF4, ARF5, ARHGAP1, ARHGDIA, ARL6IP5, ARL8A, ARL8B, ARPC1A, ARPC2, ARPC5L, ARPP19, ARRB1, ASAH1, ASPA, ASRGL1, ATG4B, ATG7, ATIC, ATL1, ATP12A, ATP1A1, ATP1A2, ATP1A3, ATP1A4, ATP1B1, ATP1B2, ATP2A1, ATP2A2, ATP2A3, ATP2B1, ATP2B2, ATP2B3, ATP2B4, ATP4A, ATP5F1A, ATP5F1B, ATP5F1C, ATP5F1D, ATP5PB, ATP5PD, ATP5PF, ATP5PO, ATP6V0A1, ATP6V0D1, ATP6V1A, ATP6V1B1, ATP6V1B2, ATP6V1C1, ATP6V1D, ATP6V1E1, ATP6V1F, ATP6V1G2, ATP6V1H, ATP8A1, ATP8A2, AUH, BAG3, BAG6, BAIAP2, BASP1, BCAM, BCAN, BCAS1, BCKDHA, BCL2L13, BIN1, BLVRA, BLVRB, BSG, BSN, C1QBP, C3, C4A, C4B, C4B_2, CA1, CA2, CABP1, CACNA2D1, CACNA2D2, CACYBP, CADM1, CADM2, CADM3, CADM4, CADPS, CADPS2, CALB1, CALB2, CALD1, CALM1, CALM2, CALM3, CALR, CALU, CAND1, CANX, CAP1, CAP2, CAPN1, CAPN2, CAPNS1, CAPZA1, CAPZA2, CAPZB, CARMIL2, CARNS1, CARS1, CASK, CAST, CAT, CBR1, CBR3, CCNY, CCT2, CCT3, CCT4, CCT5, CCT6A, CCT7, CCT8, CD200, CD47, CD59, CD81, CD9, CD99L2, CDC37, CDC42, CDC42EP4, CDC50A, CDH13, CDH2, CDKN1B, CDS2, CEND1, CFL1, CFL2, CHCHD3, CHGA, CHL1, CHORDC1, CISD1, CKAP4, CKAP5, CKB, CKM, CKMT1A, CLASP1, CLASP2, CLIC4, CLIP1, CLIP2, CLSTN1, CLTC, CLTCL1, CLU, CMPK1, CNDP1, CNDP2, CNN3, CNP, CNPY2, CNRIP1, CNTN1, CNTN2, CNTNAP1, CNTNAP2, COMT, COPS2, COPS3, COPS4, COPS6, COPS7A, CORO1A, COX4I1, COX5A, COX5B, COX6B1, CP, CPE, CPLX1, CPLX2, CPNE5, CPNE6, CPNE8, CRAT, CRIP2, CRKL, CRMP1, CRYAB, CRYM, CRYZ, CS, CSNK2A1, CSNK2A3, CSRP1, CST3, CSTB, CTNNA1, CTNNA2, CTNNB1, CTNND2, CTSB, CTSD, CTTN, CUL1, CUL3, CUL5, CXADR, CYB5R3, CYC1, CYCS, CYFIP1, CYFIP2, CYRIA, CYRIB, DAAM2, DAG1, DARS1, DBI, DBN1, DBNL, DCTN1, DCTN2, DCTN4, DDAH1, DDAH2, DDB1, DDOST, DDT, DDX1, DDX17, DDX39B, DDX5, DECR1, DGLUCY, DHRS7, DIP2B, DKK3, DLAT, DLD, DLG1, DLG2, DLG3, DLG4, DLST, DMTN, DMXL2, DNAJA1, DNAJB1, DNAJC5, DNAJC6, DNM1, DNM1L, DNM3, DPP10, DPP3, DPP6, DPP7, DPYSL2, DPYSL3, DPYSL4, DPYSL5, DST, DSTN, DUSP3, DUT, DYNC1H1, DYNC1I1, DYNC1I2, DYNC1LI1, DYNC1LI2, DYNLRB1, ECH1, ECHS1, ECI2, EEA1, EEF1A1, EEF1A2, EEF1B2, EEF1D, EEF1G, EEF2, EFHD1, EFHD2, EHD1, EHD3, EIF1, EIF2S1, EIF2S3, EIF3A, EIF4A1, EIF4A2, EIF4A3, EIF4B, EIF5A, ELMO1, EMC1, ENDOD1, ENO1, ENO2, ENO3, ENOPH1, ENPP6, ENSA, EPB41L1, EPB41L2, EPB41L3, EPHA4, EPHX1, EPN1, EPN2, EPRS1, EPS15, EPS15L1, ERMN, ERO1A, ERP29, ERP44, ESD, ESYT1, ETFA, ETFB, EZR, FABP3, FAM120A, FAM162A, FASN, FBLN1, FBXO2, FDPS, FECH, FGA, FGB, FGG, FH, FKBP1A, FKBP3, FKBP4, FLNA, FLNB, FLNC, FLOT1, FLOT2, FMN2, FMNL2, FN3K, FOLH1, FSCN1, FUBP1, FXYD6, G6PD, GABARAPL2, GAD2, GANAB, GAP43, GAPDH, GATD1, GATD3, GATM, GCDH, GCLC, GDA, GDAP1, GDI1, GDI2, GET3, GFAP, GJA1, GLG1, GLIPR2, GLO1, GLOD4, GLS, GLUD1, GLUD2, GLUL, GMPR2, GMPS, GNA11, GNA13, GNAI1, GNAI2, GNAI3, GNAL, GNAO1, GNAQ, GNAS, GNAZ, GNB1, GNB2, GNB4, GNB5, GNG2, GNG3, GNG7, GNPDA2, GOT1, GOT2, GPD1, GPD1L, GPD2, GPHN, GPI, GPM6A, GPM6B, GPRIN1, GPX1, GPX4, GRB2, GRHPR, GRIA2, GRIA3, GRIA4, GSK3A, GSK3B, GSN, GSR, GSS, GSTM1, GSTM2, GSTM3, GSTM5, GSTO1, GSTP1, GSTT1, GTF2I, H1-2, H1-4, H2AC11, H2AC12, H2AC14, H2AC18, H2AC20, H2AC7, H2AJ, H2AX, H2BC11, H2BC13, H2BC15, H2BC17, H2BC18, H2BC21, H2BC26, H2BC3, HADH, HADHA, HADHB, HAGH, HAPLN1, HAPLN2, HAPLN4, HARS1, HBA1, HBB, HBD, HBG2, HDAC11, HDGFL3, HDHD2, HEBP1, HEPACAM, HIBADH, HIBCH, HINT1, HINT3, HIP1, HK1, HMGB1, HMOX2, HNRNPA1, HNRNPA2B1, HNRNPD, HNRNPDL, HNRNPH1, HNRNPK, HNRNPR, HP, HPCA, HPCAL1, HPCAL4, HPR, HPRT1, HPX, HRAS, HSD17B10, HSD17B12, HSD17B4, HSDL2, HSP90AA1, HSP90AB1, HSP90B1, HSPA12A, HSPA1A, HSPA1L, HSPA2, HSPA4, HSPA4L, HSPA5, HSPA6, HSPA8, HSPA9, HSPD1, HSPE1, HSPH1, HUWE1, HYOU1, IARS2, ICAM5, IDH1, IDH2, IDH3A, IDH3B, IDH3G, IGLL5, IGSF8, ILF3, IMMT, IMPA1, INA, INF2, IPO5, IPO7, IQGAP1, IRGQ, ISOC1, ITFG1, ITGAV, ITGB1, ITPR1, ITSN1, IVD, JAM3, JPT1, KBTBD11, KCNA2, KCNAB2, KCTD12, KGD4, KHSRP, KIF1A, KIF2A, KIF5A, KIF5B, KIF5C, KLC1, KLC2, KLC4, KPNB1, KRAS, KRT1, KTN1, KYAT3, L1CAM, LANCL1, LANCL2, LAP3, LASP1, LCP1, LDHA, LDHB, LETM1, LGALS1, LGALS3BP, LGI1, LHPP, LIMCH1, LLGL1, LMNA, LMNB2, LONP1, LRP1, LRPPRC, LRRC47, LSAMP, LSS, LTA4H, LZTFL1, MACF1, MAG, MAGI3, MAOA, MAOB, MAP1A, MAP1B, MAP2, MAP2K1, MAP2K2, MAP2K4, MAP4, MAP6, MAP6D1, MAPK1, MAPK3, MAPK8IP3, MAPRE3, MAPT, MARCKS, MAT2A, MAT2B, MBP, MCAM, MCCC2, MDH1, MDH2, ME1, ME2, ME3, MEAK7, METTL26, MGST3, MOG, MPI, MSN, MT-CO2, MTCH2, MTCL3, MTHFD1, MTPN, MVP, MYH10, MYH14, MYH9, MYL12A, MYL12B, MYL6, MYL6B, MYL9, MYO18A, MYO1D, MYO5A, MYO6, NACA, NADK2, NAE1, NAGK, NAMPT, NANS, NAP1L1, NAP1L4, NAPA, NAPB, NAPG, NARS1, NAXD, NAXE, NCALD, NCAM1, NCAM2, NCAN, NCDN, NCEH1, NCKAP1, NCOA7, NCS1, NDEL1, NDRG1, NDRG2, NDRG3, NDRG4, NDUFA10, NDUFA12, NDUFA13, NDUFA7, NDUFA8, NDUFA9, NDUFAB1, NDUFB10, NDUFB9, NDUFS1, NDUFS2, NDUFS3, NDUFS8, NDUFV1, NDUFV2, NECAB1, NECTIN1, NEFH, NEFL, NEFM, NEGR1, NENF, NEO1, NFASC, NHERF1, NHERF2, NIPSNAP1, NIPSNAP2, NIPSNAP3A, NIPSNAP3B, NIT2, NLGN2, NME1, NME1-NME2, NNT, NOMO2, NPEPPS, NPLOC4, NPM1, NPTN, NPTX1, NQO2, NRAS, NRCAM, NRXN1, NRXN3, NSF, NSFL1C, NTM, NUCB1, NUCLEOLIN, NUDC, NUTF2, OAT, OCIAD1, OGA, OGDH, OGDHL, OLA1, OMG, OPA1, OPALIN, OPCML, OSBP, OTUB1, OXCT1, OXR1, P2RX7, P4HB, PABPC1, PABPC3, PABPC4, PACSIN1, PADI2, PAFAH1B1, PAFAH1B2, PAICS, PAK1, PAK2, PAK3, PALM, PALM2AKAP2, PAM, PARK7, PARP1, PCBP2, PCCA, PCCB, PCDH1, PCDH7, PCMT1, PCSK1N, PDCD6, PDCD6IP, PDE1A, PDE2A, PDHA1, PDHB, PDIA3, PDIA4, PDIA6, PDXP, PEA15, PEBP1, PEX14, PFDN4, PFDN5, PFKFB2, PFKL, PFKM, PFKP, PFN1, PFN2, PGAM1, PGAM2, PGAM4, PGAM5, PGD, PGK1, PGK2, PGLS, PGM1, PGM2, PGM2L1, PGRMC1, PGRMC2, PHB1, PHGDH, PHYHIPL, PIN1, PIP4K2A, PIP4K2B, PITHD1, PITPNA, PITPNB, PITRM1, PKLR, PKM, PLCB1, PLCD1, PLCG1, PLCL1, PLEC, PLIN3, PLLP, PLP1, PLS3, PLXNA1, PLXNA2, PLXNA4, PLXNB1, PMP2, PMPCA, PNPLA8, PNPO, POTEE, POTEF, POTEI, POTEJ, PPA1, PPA2, PPIA, PPIAL4G, PPIB, PPM1A, PPM1H, PPP1CA, PPP1CB, PPP1CC, PPP1R21, PPP1R7, PPP2CA, PPP2CB, PPP2R1A, PPP2R1B, PPP2R2A, PPP2R5E, PPP3CA, PPP3CB, PPP3CC, PPP3R1, PPP5C, PPT1, PRDX1, PRDX2, PRDX3, PRDX4, PRDX5, PRDX6, PREP, PREPL, PRKACA, PRKACB, PRKAR1A, PRKAR2A, PRKAR2B, PRKCA, PRKCSH, PRKDC, PRPSAP2, PRRT2, PRXL2A, PSAP, PSAT1, PSIP1, PSMC1, PSMC2, PSMC3, PSMC5, PSMC6, PSMD1, PSMD11, PSMD12, PSMD2, PSMD3, PSMD4, PSME1, PTGDS, PTGES3, PTPA, PTPN11, PTPRD, PTPRF, PTPRS, PTPRZ1, PURA, PYGB, PYGL, PYGM, QDPR, QKI, RAB10, RAB11B, RAB14, RAB18, RAB1A, RAB1B, RAB2A, RAB2B, RAB35, RAB3A, RAB3C, RAB3D, RAB4B, RAB5A, RAB5B, RAB5C, RAB6A, RAB6B, RAB7A, RABEP1, RABGAP1, RABL6, RAC1, RAC2, RAC3, RALA, RALB, RAN, RAP1A, RAP1B, RAP1GDS1, RAP2A, RAP2B, RASAL1, RDX, RGS7, RHOA, RHOB, RHOC, RHOG, RMDN3, RNH1, RNPEP, ROCK2, RPH3A, RPL4, RPL7, RPLP2, RPN1, RTCB, RTN1, RTN3, RTN4, RTRAF, RUVBL1, RUVBL2, RYR2, S100A1, S100B, SAMM50, SARS2, SBDS, SCAI, SCAMP1, SCAMP3, SCARB2, SCCPDH, SCG2, SCN2A, SCP2, SCRN1, SDHA, SDHB, SELENBP1, SEPTIN10, SEPTIN11, SEPTIN3, SEPTIN4, SEPTIN6, SEPTIN7, SEPTIN8, SEPTIN9, SERPINA1, SERPINA3, SERPINB1, SET, SF3A3, SFXN1, SFXN3, SGIP1, SGTA, SGTB, SH3BGRL, SH3BGRL3, SH3GL1, SH3GL2, SH3GL3, SH3GLB2, SHTN1, SIRPA, SIRT2, SKP1, SLC12A2, SLC17A7, SLC1A2, SLC1A3, SLC1A4, SLC25A11, SLC25A12, SLC25A13, SLC25A22, SLC25A3, SLC25A4, SLC25A5, SLC25A6, SLC2A3, SLC32A1, SLC3A2, SLC44A1, SLC4A10, SLC4A4, SLC6A1, SLC6A17, SLC6A7, SLC8A2, SLK, SNAP25, SNAP91, SNCA, SNCB, SNCG, SNX1, SNX2, SNX6, SOD1, SOD2, SORBS1, SORD, SORL1, SORT1, SPAG9, SPARCL1, SPTAN1, SPTB, SPTBN1, SPTBN2, SRI, SRSF1, SSB, SSBP1, ST13, STAM, STIM1, STIP1, STMN1, STOML2, STRAP, STX12, STX1A, STX1B, STX7, STXBP1, STXBP3, STXBP5L, SUCLA2, SUCLG1, SUGT1, SV2A, SV2B, SYN1, SYN2, SYN3, SYNCRIP, SYNJ1, SYNPO, SYP, SYT1, SYT2, SYT7, TACC1, TAGLN2, TAGLN3, TALDO1, TARS1, TBC1D24, TBCA, TBCB, TCP1, TESC, TF, TFG, TIMM44, TIMM50, TJP1, TJP2, TKFC, TKT, TLN1, TLN2, TMEM65, TMOD2, TMPO, TMSB4X, TMX3, TNC, TNPO1, TNR, TOLLIP, TOM1, TOM1L2, TOMM70, TPD52, TPD52L2, TPI1, TPM1, TPM2, TPM3, TPM4, TPP1, TPP2, TPPP, TPPP3, TPR, TPT1, TRAP1, TRIM2, TST, TTC1, TUBA1A, TUBA1B, TUBA1C, TUBA3C, TUBA3E, TUBA4A, TUBA4B, TUBA8, TUBAL3, TUBB, TUBB1, TUBB2A, TUBB2B, TUBB3, TUBB4A, TUBB4B, TUBB6, TUBB8, TWF2, TXN2, TXNL1, TXNRD1, UBA1, UBA3, UBA52, UBB, UBC, UBE2K, UBE2L3, UBE2N, UBE2O, UBE2V2, UBQLN1, UBQLN2, UCHL1, UFD1, UGGT1, UGP2, UQCRB, UQCRC1, UQCRC2, UQCRFS1, UQCRH, USO1, USP14, USP5, USP7, USP9X, VAC14, VAMP2, VAMP3, VAPA, VAPB, VARS1, VAT1, VBP1, VCAN, VCL, VCP, VDAC1, VDAC2, VDAC3, VGF, VIM, VPS13C, VPS35, VSNL1, VTA1, WARS1, WASF1, WASHC2A, WASHC2C, WBP2, WDR1, WDR7, XPNPEP1, XPO1, XRCC5, XRCC6, YARS1, YWHAB, YWHAE, YWHAG, YWHAH, YWHAQ, YWHAZ, ZDHHC5, ZMPSTE24
